Paper: PMC11634476
Gene lists read by software from the paper's tables and supplementary files (Rummagene). Names were converted to human gene symbols, whatever the organism studied; row order is not kept.

Column: JCSM-15-2693-s002.xlsx-ST9-Unnamed_3
Genes (67): LEAP2, LRP8, GLCE, SERPING1, PNLIPRP1, CD14, DPT, PPCS, CCL11, CNPY3, MXRA7, TCN1, C1QTNF5, PLAU, PCOLCE2, RNASE4, CTSS, SLITRK5, TNFRSF11A, PTN, MINPP1, AGRP, KLC1, PCSK1, IL11RA, CCL3, MANBA, RELT, MAPRE1, ADAM23, ITIH1, EPHB6, PDIA5, GGH, DCTPP1, CD300E, LSAMP, CCDC126, CCL8, SRL, LY75, TMEM190, LINGO1, HS6ST1, CAPG, IBSP, CCL16, CRLF1, DPEP1, PPIE, GSS, MANF, PRXL2A, PON3, BST1, ERAP1, RPE, ARHGEF25, B4GALT2, IGFBP5, DUSP13A, ATP1B2, ASPN, NPW, FKBP1B, PAM, RRM2B

Column: JCSM-15-2693-s002.xlsx-ST13-Unnamed_2
Genes (10): LSAMP, PAM, CTSS, SERPING1, HS6ST1, PCSK1, CCL8, ITIH1, MXRA7, PTN
